Paper: PMC11001277
Source: Rummagene, which extracts columns of genes from supplementary tables. Genes are given as human symbols even where the study used another organism, and not in the table's order.

Column: IPHB_61_2288289.nxml-Table_2-Gene
Genes (10): EGFR, ERBB2, GAPDH, IL2, MAPK3, PPARA, PPARG, PTGS2, PTPRC, STAT3
